Source: Rummagene, which extracts columns of genes from supplementary tables. Genes are given as human symbols even where the study used another organism, and not in the table's order.

Genes (6): SPN CR2 MME CD5 FCER2 CCND1
Column: v1.xml-Table_1-Antibody

Paper: PMC2818374
